Paper: PMC9318388
Gene lists read by software from the paper's tables and supplementary files (Rummagene). Names were converted to human gene symbols, whatever the organism studied; row order is not kept.

Column: microorganisms-10-01384.nxml--Gene
Caption: designed in the Primer-BLAST (NCBH-NIH) platform and Ensembl Genome, using the sequences shown in **Table 1**  Sequences of primers usedCD11bCD4CD14CD68IL-6HLA-DRACXCL10CD206IL-10CD163FN1CCL1718S
Genes (11): CCL17 CD14 CD163 CD4 CD68 CXCL10 FN1 HLA-DRA IL10 IL6 MRC1
